Source: Rummagene, which extracts columns of genes from supplementary tables. Genes are given as human symbols even where the study used another organism, and not in the table's order.

Genes (11): CYP2B6, CYP2C9, ARG1, OTC, CPS1, SERPINA1, CYP1A2, CYP3A4, ASS1, ALB, ASL
Column: 42003_2022_4046_MOESM6_ESM.xlsx-3_2_PHH_dedifferentiation-sample_name
Caption: grouped into: GF, standard protocols employing growth factors; SM, protocols solely using synthetic molecules; **3**  Supplementary Data 3

Genes (200): CYP2B6, APOB, FGG, F2, SLCO2B1, MAOB, FAH, ONECUT1, NAT1, ABCG8, UGT1A3, UGT3A1, SLC2A2, ABCC11, HMGCS1, COMT, G6PC1, CYP2E1, OTC, ASGR2, ALDH1B1, CYP1A1, ALDH9A1, UGT1A6, GSTA1, CYP1B1, ABCC1, PROM1, UGT2B7, VTN, AQP7, FABP1, CYP7A1, ALDH3A2, RBP4, UROC1, GSTT1, CFHR2, FOXA3, HNF1A, APOC1, DPP4, AGT, MAOA, ALDOB, UGT1A1, AHR, ASL, PLG, APOC2, F8, PON1, TTR, F12, EPHX1, FMO5, MGST1, SULT1B1, UGT2B15, KNG1, CPS1, ORM1, FMO4, ATF5, FOXA2, SERPINC1, RFC3, APOA2, HGD, ADAMTS13, TDO2, MAN1A1, AMBP, C6, SLC15A2, FASN, AFP, GSTA2, RXRG, F7, SLCO1A2, FOXA1, CYP2D6, RXRA, TAT, EPHX2, HGF, ORM2, ASGR1, SLCO1B3, ALDH4A1, GSTA4, TF, CES2, F9, HMGCR, NNMT, CYP2A6, FMO3, MGST2, SULT1A1, HPR, FGA, ACSM1, CYP2C19, SAA4, RXRB, APOA1, NAT2, CYP2C9, SULT2A1, PKLR, NQO2, ABCC4, KRT7, SULT1A2, VWF, CYP2C18, SOX9, CFB, UGT2A3, PROX1, ITIH1, C5, PROS1, SLC15A1, SAT1, UGT1A4, SERPINA10, CYP3A4, APOH, PLXNA1, APOF, CES3, ARG1, ITIH4, HP, HNF4A, CYP2A13, SLC28A2, F5, ITIH3, CPB2, CYP17A1, CYP3A7, PROC, ANG, LDLR, AGXT, ABCG5, POR, SLC7A9, CEBPA, PCK1, HNF1B, MAT1A, GPT, HNMT, F13B, PPARA, SLCO1B1, GATA4, FGB, CYP2R1, GSTP1, CYP1A2, GSTM4, F11, ITIH2, SERPIND1, KRT19, UGT2B4, ACOX1, SERPINA1, KRT8, CYP3A5, GLUL, C8B, KRT18, F10, DPYD, PAH, FBP1, TST, UGT1A9, ALB, NR0B2, HRG, ABCG2, PCK2, HMGCL, ABCB4, ATP7B, ALDH1A1, ALDH3A1, ASS1, UGT2B10, AHSG, TPMT, CYP2C8
Column: 42003_2022_4046_MOESM4_ESM.xlsx-Sheet1-Unnamed_1
Caption: stem cells (PSCs), fibroblasts, mesenchymal stem cells, urinary cells, intrahepatic cholangiocytes, and PHHs (Fig. **1**)  Supplementary Data 1

Genes (24): CEBPA, TBX15, FOXA2, ATF5, LBX2, NR1I3, FOXA3, DMRTA1, CREB3L3, MLXIPL, NR1H4, CUX2, ONECUT1, GRHL1, HNF4A, ONECUT2, SALL1, NR0B2, NKX1-1, NR1I2, HNF1A, PROX1, GATA4, ARID3C
Column: 42003_2022_4046_MOESM9_ESM.xlsx-6_4_Liver_TF_Score-Network_Influence_Score
Caption: P value (p) are shown on the top left of the graphs (n = **6**)  Supplementary Data 6

Paper: PMC9568534
